Gene lists read by software from the paper's tables and supplementary files (Rummagene). Names were converted to human gene symbols, whatever the organism studied; row order is not kept.

Genes (5): BARD1, CSNK1E, HMGB2, SLC1A5, TARDBP
Column: main.nxml-Table_1-Unnamed_0

Paper: PMC11871449
